Paper: PMC10955079
Source: Rummagene, which extracts columns of genes from supplementary tables. Genes are given as human symbols even where the study used another organism, and not in the table's order.

Column: fonc-14-1346312.nxml-Table_1-Gene
Genes (12): VEGFA, SNAI1, CXCR4, CXCL8, PTGES2, FAP, CXCL1, CXCL12, IL6, ACKR3, MT-CO2, PPBP
